Gene lists read by software from the paper's tables and supplementary files (Rummagene). Names were converted to human gene symbols, whatever the organism studied; row order is not kept.

Genes (1047): KIR2DL1, PSMB11, SCN7A, KCNS2, MAPK9, PLG, LAMA1, GABRB2, GUCY2C, KCNJ11, KCNMA1, HTR3D, CSF1R, EGFL7, HBA1, GRIA4, BHMT, KIR2DL3, KCNK9, DPP4, UGCG, RARA, SSTR1, COL4A2, ITGB5, FGR, IL9, AOPEP, NFE2L2, LVRN, TUBB4B, RORC, CACNG2, KCNV2, TOP1MT, TNFRSF8, MUC16, PSMB7, CACNA1H, EPHB4, EPHA2, VAMP2, COL4A5, TTR, PSMA3, CYP3A5, PSMA7, IL23A, KCNA5, P4HB, PLK1, FGF2, MTTP, NDUFV1, FCGR1A, KCNH8, SOST, TTK, NDUFAF3, CHEK1, COXFA4L2, NTRK3, TGFB1, FSHR, MC2R, METAP1D, LINGO1, CACNA1E, PSMD4, RXFP1, TUBA1C, BCHE, ATP1B1, CA13, GGCX, MAP2K1, NDUFV3, FDPS, FZD8, GRM5, DRD4, HTR1B, LOXL2, IFNAR1, ITGAL, HTR4, CHRNA7, KCNK18, CDK13, COL11A2, CD33, NQO1, RRM1, ATP1B2, TNFSF11, AKT2, INSR, HSD3B2, PDE6C, CDC7, TNC, CCKAR, S1PR4, CD40, HDAC11, NGF, CHRNA4, COL11A1, PIK3R5, ADH1B, AGTR1, EDNRA, TYR, NR1H3, LAMB2, PNLIP, TYMP, PSMB6, BCL2L10, TH, ITGB6, SLC12A1, KCNQ2, HCRTR2, RTN4, GUCY1A2, IL11RA, CACNA1D, XPO1, COL28A1, PSMD3, CD38, RAMP3, CHRM2, SLC22A12, ADH1C, NAE1, PSMC2, KCNK3, EPHB2, KCND3, IDO1, CD4, CACNA1A, MAS1, DGAT1, SNAP25, AMY2A, HSP90AA1, CHRNA9, CLCN2, PRKD3, IL1B, VWF, PLA2G5, FLT1, DPEP1, DDC, COL1A2, HPSE, STS, MAP3K11, IL6R, PRKCA, PIK3CD, GSTP1, CRHR1, F9, ELN, NR3C1, PSMA5, SSTR5, NDUFS2, PSMC4, LAMA4, LAMA5, MYH7, PTGER4, FGFR2, TYRP1, COL4A4, GRIK3, SERPINC1, LYN, APP, NPY5R, ERBB4, CACNA2D3, CCL11, GRM2, CACNG5, PTK6, NDUFA12, ACHE, IL22, COL18A1, ACVRL1, ABCA1, KEAP1, SLC29A1, CDK2, CACNA2D1, CA3, MTOR, APH1A, KCNG3, IL13RA1, EPHA4, IL13RA2, FGB, GABRA4, PCSK9, IGF2, SRD5A3, NDUFV2, HDAC2, RPS6KB2, PTAFR, PIM2, CASP10, NDUFA2, SCN10A, TNFSF14, KLKB1, KCNQ4, TGFB3, RBX1, GHSR, SLC6A9, PTGER1, IL6, GAA, RARG, GRIN3A, GABRG2, KCNA2, REN, KCNG2, PDE2A, CYSLTR1, KCNA3, ADRB1, PDE1B, MS4A1, MAPK8, ATP4A, PLAT, GUCY1B1, HGF, COL5A2, RAMP2, COL4A1, RXRG, KCNC4, CACNG1, CXCL8, CEACAM5, GPNMB, CACNA1C, SRC, FZD5, IL1A, CD80, ABCB1, CDK1, PSMD2, NDUFS6, SYK, TACR2, DRD2, SIGMAR1, CHRM1, NDUFA7, TRPM8, LTB, GRIA2, PDGFRA, PDE6B, WEE1, MGAM, TNF, TNNI2, COL24A1, TUBA1A, CDK17, NTSR1, CA6, IL15, ADRA1A, ABCC9, CCN2, PSMD8, PIM3, VEGFB, PSMA2, SLC6A1, IL13, BMP10, IL4, CA2, ESRRG, CHRM4, LAMB3, COL3A1, TUBA4A, HRH2, CUL4A, TUBA3C, FRK, HDAC7, TUBB, CCND1, EDNRB, CXCR2, GABRB3, GCGR, HDAC6, BIRC2, PDE4C, OPRM1, KCNG1, HTR1D, GABRA2, PARP1, HCRTR1, MPL, ICAM1, IMPDH1, FLT3, CHRNB2, ADRM1, RYR3, CD3E, MAPK10, TLR3, TUBA3E, GRIK4, ACE, LAMC2, CXCR1, POLD1, IMPA1, MYL3, RNPEPL1, MAPK1, HTR3C, DLL4, THRB, COL6A1, VEGFC, CYP3A43, TNFSF13, HDAC4, GUCY1A1, CDK5, GRIK5, TYK2, ANPEP, ADRB3, DHODH, PSMA8, MMP7, KCNH1, ITGB1, CACNA2D4, NDUFB11, SLAMF7, CHEK2, MME, GSK3A, PPIA, CACNA2D2, CA12, IFNG, PDE3A, COL2A1, DRD3, EGFR, BCL2, RRM2, PDE7A, MAP3K13, PSMD13, F2R, NDUFS4, ADRB2, TLR4, JAK1, FZD1, NDUFC1, AURKB, TNFRSF10B, ATP1A3, VIM, XPNPEP3, MC3R, NCAM1, KCNA7, PDE7B, CSF2RB, FGFR3, CACNA1B, NDUFS3, HTR3A, IL5, ATP1A4, TNFSF4, KCNQ1, KIF11, KCNJ8, CD3D, SRMS, ABL1, ALDH2, KCNH5, KCNA10, PSMD7, TSHR, CACNA1F, SLC5A1, OPRK1, SCN5A, MYH6, CRBN, GRM3, DNMT3A, PDCD1, PDGFRB, IL17RA, MUC5AC, TNNT3, MMP8, F8, TNFRSF10A, NDUFS7, MTNR1B, PAH, TACR1, TUBB6, GART, CA5A, PARP3, HTR2B, PRKACA, TPH2, COL6A5, POLA1, COMT, SELP, GRIN1, HRH1, S1PR3, ADRA2A, CA5B, PDE10A, ADA, ALK, KCNQ3, PSMB9, CACNA1S, F10, PSMB8, ERBB3, PDE5A, NDUFA6, TRHR, PRKCH, MMP13, VEGFA, EPHA7, GRIN2D, PPARD, NDUFAF1, EPOR, P2RX7, GABBR1, TPBG, LTB4R, ADRA1D, HTR3E, RXRB, CHRNB4, IL4R, SLC10A2, TRPA1, BTK, RXRA, CCR5, MET, CA9, BRAF, CD14, NDUFB6, SLC12A3, ITGAV, PSEN1, SLC6A3, TGFBR1, CDK3, FDFT1, METAP1, CDK7, BDKRB1, KCND2, AOC3, ESR2, GABBR2, JAK3, MAP3K9, LAMB4, GSK3B, PGR, LAP3, DRD5, PIK3CG, GLP1R, SLC9A3, THRA, AVPR2, ANGPT1, FGF23, CD3G, PRKACB, CETP, LAMA3, TXNRD1, FNTB, SSTR2, ATP1A2, RAMP1, COL6A6, CACNG6, GABRA1, CYP11B1, ITGA4, GNRHR, CCR9, KCNJ2, VDR, SCN11A, CDK16, CYP17A1, FOLH1, SLC22A8, PIK3CB, CASP14, NDUFB5, KCNS3, PSEN2, CYP3A4, F2, PDE3B, NDUFB4, TOP2B, ABCC8, CD6, DDB1, GRIA1, ANGPT2, CACNB2, NDUFA8, PRKCZ, PTK2, CFTR, FZD7, COL27A1, P4HTM, RPS6KB1, P2RY2, IL10RB, RPE65, MAPK11, TUBA3D, BCR, PLA2G10, ACVR2B, MMP1, PSMB1, CCR1, NDUFA11, GLRB, GABRG3, TGFB2, MC4R, ESR1, TUBB2A, MAOA, HBB, TUBA1B, HTR3B, KCNH6, CACNA1I, SCN1A, UTS2R, GABRA5, PAK4, ITGA5, IGF1, TUBB3, HTR2A, FKBP1A, CPS1, GBA1, TNFRSF12A, KCNQ5, LIPF, BCL2A1, MAPK14, NDUFB8, ITGA2B, SMO, PLA2G2A, XPNPEP2, CACNG4, IFNGR2, PTGDR2, ITGB3, GRIN2A, IL2RG, KCNH7, HBA2, LCK, CDK20, FXYD2, NDUFA9, SCN9A, CACNB3, MUC1, CHRNA5, IKBKB, TNFRSF9, APH1B, EGLN1, SCN4A, LNPEP, MAOB, ICAM3, CHRNE, CYP11A1, CDK11B, AVPR1B, GABRE, S1PR2, EPHB1, NAMPT, PSMB5, CHRND, EPHA8, KIT, HDAC3, PRKACG, HTR2C, PTGS2, ERBB2, CDK6, PDE1C, EPHB6, ABAT, HTR1F, PRKCI, CYP26A1, SLC5A2, HSPA8, PSMD14, DNPEP, AKT1, PDE6D, JAK2, CACNB1, GRIK2, PSMC6, ATR, PDE6G, PTGIR, DKK1, DDR2, CD200, FN1, MC1R, PTGER3, LHCGR, BLK, SLC18A2, CDK12, GABRD, CDK4, MAPK3, NDUFA3, IL2RB, PTGFR, PSMA4, SCN8A, CXCL10, ANO1, CACNG8, NTRK1, PRKDC, HTR6, PNP, PPAT, COL4A6, TRPV4, RNPEP, FCER2, KCNH2, SLC6A2, NDUFA5, HMGCR, KCNC1, HDAC5, PDE8B, SELE, KCNA1, NR3C2, GABRP, PIK3R1, MAP3K12, YES1, EPHA5, FFAR1, PSMC1, KCNH3, IL10, OPRL1, PLA2G7, NTRK2, PIM1, CASP5, CASP1, IFNGR1, PDPK1, NDUFB1, SPP1, GPD2, GLRA1, FYN, MAPKAPK2, NDUFB3, KCNV1, PTGS1, ENG, IL12A, EPHA10, ADORA1, ITGAM, MYL4, IL1R1, LAMA2, ITGA2, XDH, CD2, CD248, CYP19A1, PRKCD, EGLN2, NDUFA1, TPO, HPD, HRH3, PTH1R, TNFSF13B, RET, CYP3A7, GLP2R, CXCR4, ADORA2B, PRKD1, NDUFAB1, LAMB1, PIK3CA, IL17A, CD19, KCNA4, CCL2, AURKA, TERT, FGF1, FZD2, KCNS1, NPC1L1, MADCAM1, TOP2A, LTA, CDK14, KCNK2, PIK3R3, BCL2L2, KCND1, CASP4, PRKCE, PSMC3, GRIN3B, HCN4, ADH1A, PDE4A, CDK10, RYR1, AVPR1A, SLC6A4, NDUFB7, COL6A2, TPH1, ERAP1, AKT3, ALDH5A1, PRKCQ, COL5A1, MSTN, TUBB4A, CDK19, SELL, NR1H2, ERAP2, GRIK1, EPHA3, TLR5, CA14, TUBB1, RRM2B, HSP90AB1, CDK18, SCN3A, ATP1A1, PSMD6, TEK, MYL7, RXFP2, PLK4, CD274, RARB, MYH7B, S1PR5, CASP7, CASP8, LY96, PSMB4, DRD1, CA1, ARAF, EPHA6, KCNH4, LAMC3, ADORA2A, SSTR4, GRIN2B, NPR1, CALCR, CASR, FLT4, CCR2, ROCK2, NDUFB10, CA4, AR, SCN2A, FGFR4, IMPDH2, MST1R, ALOX5AP, DIO1, MCL1, GABRA3, CD5, KCNC3, PSMB10, KCNC2, GABRB1, CASP9, CDK8, TNNC2, CHRM3, KCNB2, CNR1, CA7, TLR7, XPNPEP1, PSMD11, TRPV1, SCTR, PTHLH, GSR, KCNB1, CHRNG, SCNN1A, GHRHR, PDE8A, CSF2, RAF1, OXTR, NDUFAF2, EEF2, IFNAR2, MAP3K1, FGFR1, DNMT1, CALCRL, CACNA1G, CHRNA1, PIK3R2, NDUFB2, KCNF1, COXFA4, GHR, SERPINE1, EPCAM, TRPV3, COL4A3, PARP2, CD86, CTLA4, PDE6A, BIRC3, COL5A3, CASP2, ENPEP, SLC22A6, C5AR1, BHMT2, MAP2K2, ITK, CDK9, MAP3K10, CD52, ROCK1, ATP1B3, PGA5, SCNN1B, COL1A1, ADRA2C, CLDN18, HCK, PDE1A, PGF, ODC1, CNR2, GABRG1, CHRNA6, P2RY12, NCSTN, TYMS, PTK2B, TBXA2R, PSMD12, PSMA6, LAMC1, TACR3, C5, CHRM5, HDAC8, NDUFAF4, DHFR, FOLR1, NDUFS5, PPARA, NDUFA10, NDUFS8, VKORC1, MYL2, KCNN4, MAP3K5, NR1H4, IFNLR1, PRKCB, TUBB2B, COL6A3, CD22, PPARG, PTGDR, CD74, METAP2, P2RX3, PDE6H, ATP4B, FAAH, BCL2L1, COL15A1, SV2A, CHRNB1, INHBA, FNTA, PTGER2, SRD5A1, MSLN, BSG, HTR1A, CASP3, MAG, MLNR, ITGB2, ITGB7, NPEPPS, HRH4, ADRA1B, PDE4B, RHD, PSMA1, S1PR1, PSMC5, CACNB4, EGLN3, NDUFS1, PDE4D, GRIA3, PDE9A, FGG, CSNK2A1, GRIN2C, AURKC, HDAC9, PDGFB, CHRNA10, TOP1, CSF3R, AXL, HTR7, IGF1R, CD40LG, CHRNA3, PSMD1, SCNN1G, PRKCG, POLE, CASP6, MAPKAPK5, HDAC1, CTSK, CDK15, CACNG3, MTNR1A, KDR, FGA, EPHA1, LEPR, ALOX5, NDUFB9, UBA3, CCKBR, SLC22A11, NOD2, F5, IL2RA, EPHB3, PSMB2, CACNG7, KCNG4, KCNK10, IL12B
Column: 41598_2019_43829_MOESM3_ESM.xls-drug_targets-Unnamed_1
Caption: Tissue-specific genes constituted a small fraction of all human protein-coding genes (Supplementary Data **1**)  Dataset 1

Genes (1054): CACNG7, BSG, TBXA2R, P2RX3, CASP12, HCN4, YES1, ITGB2, XPO1, NDUFAF4, COL27A1, TYRP1, ADH1C, NDUFAF1, ERBB3, COL4A3, APH1A, GGCX, BCL2A1, KLKB1, COL6A1, INHBA, RXRB, DRD2, CASR, AURKA, RYR1, JAK2, PRKCB, ABCA1, LHCGR, DNMT1, KIR2DL1, CNR1, ITGAV, PGR, NDUFB5, ACHE, TNFSF11, CYP3A7, GABRG3, LAMB2, PARP3, HTR2A, MYH6, PDE2A, TRPM8, F10, PPARA, ATP4B, XPNPEP1, NDUFS7, PARP1, PSMC1, F2R, RXFP1, EGLN3, CACNG5, CYP17A1, LAMB1, NDUFAF2, CPS1, NPEPL1, CHRNA7, MME, IL15, PRKCZ, KCNA3, PLK4, MTOR, SCNN1G, PIK3CD, PDE6C, AKT1, EGLN1, SCN3A, HCRTR1, GPD2, RET, HTR2C, LAMC3, KCNK2, TTK, DDB1, CDK3, PDE7B, CACNG3, ESR2, PSMD14, SLC29A1, FYN, HDAC4, MAP3K5, PSMA4, DNPEP, NDUFV3, KCNH1, FLT1, COL11A1, FGF23, CCKAR, RNPEP, IL2RA, TACR2, GABRG2, PSMA3, SLC10A2, CASP2, HDAC2, GLRA1, OPRK1, TNNI2, KCNQ3, SCN7A, IL13RA1, PTK2B, PSMB10, CSF2RB, MMP7, LTB4R, VEGFB, NR3C2, CASP9, NDUFS1, ATP1B3, HTR1B, DRD3, CACNB1, MLNR, ITGA5, CHRNA1, NDUFV1, FLT3, IL4, IL1B, TNFSF14, IL10RB, IL10, PNLIP, CFTR, IFNGR1, ITGB3, BCL2L10, CHRNA10, CCKBR, ADORA2A, PTK2, CD38, TUBA4A, PTGIR, KCNQ1, BIRC2, PSMD8, ATP4A, CACNA1C, MST1R, PSMC3, ALK, LNPEP, TPBG, XDH, MAPK9, FNTB, F9, KCNG1, METAP1D, PDGFB, TLR4, CHRM4, PPARD, CDK19, NDUFAF3, RRM2B, CALCRL, CD52, SLC22A11, S1PR1, KCNS1, MAP2K2, CDK12, CD4, ITGB6, RARA, SRD5A3, SCN11A, CA12, VWF, GRIK4, DHODH, PDE8B, COL4A5, ADH1A, NDUFB8, CACNA1I, SCNN1B, CASP10, CA2, STS, ICAM1, NR1H3, MT-ND3, MMP8, POLA1, PLA2G5, MYL3, PDE7A, HRH4, CYP11B1, IL23A, MT-ND5, SSTR5, PIK3R5, MYH7B, APH1B, GLRB, EDNRB, ATP1A1, BCHE, FSHR, SLC6A3, GRIN1, ITK, PDE10A, TUBB2A, CA6, TUBA1A, PRKACA, ALDH5A1, CACNA1S, PSMD11, PSMC4, PSMD4, CYP3A4, IL2RB, IMPA1, CUL4A, RORC, KCNH2, EGLN2, COL28A1, TXNRD1, KCNH6, TERT, ERBB2, TOP1MT, DDC, ADRA2A, HTR1F, MSTN, SLC22A8, IFNG, TNFRSF9, COL1A2, SSTR2, KCND1, F8, PTGER4, TGFB1, TLR7, CD5, CHRM2, COL4A4, MAPK10, CD22, HCRTR2, PDCD1, EPHA8, THRB, COL5A3, ERAP2, GRIK5, KCNC4, FXYD2, CDK9, CYP19A1, ACVR2B, IFNLR1, LAMA3, PLA2G7, SRMS, MUC16, CASP1, GAA, RAMP3, ABAT, PSMB9, PTAFR, ROCK1, AMY2A, ITGAL, SERPINE1, CCL2, HTR1D, ROCK2, PIK3R3, PSMB2, GABRB2, FZD5, NDUFB9, KCNG3, MTNR1B, IGF1R, CDK16, CHRNE, ADRB1, RXRA, CDK18, DHFR, KEAP1, SELE, VDR, UBA3, EPHB4, LTB, FRK, FGFR3, PRKDC, LINGO1, MAPKAPK2, HRH2, COL2A1, BCL2L2, TLR3, ATP1B1, KCND3, MAPK11, VIM, TNF, CD19, AURKB, TOP2A, WEE1, RPE65, PSMC2, GRIA3, SCN4A, SOST, HDAC3, HDAC9, CACNA1E, CHRM5, EPHA4, CASP5, PTGS2, CASP7, GRM5, CA13, PSMC5, SLAMF7, IDO1, BHMT, COL3A1, P2RX7, SCN10A, TRPV3, PRKACB, C5AR1, IL4R, MAP3K13, CDK5, MAOA, HBA1, F2, GLP2R, RARG, GABRA2, CDC7, IKBKB, LCK, COXFA4, SRC, CSF3R, CCL11, MT-ND1, CHEK1, F5, PRKCE, XPNPEP3, ABCB1, IL13, EPHA3, JAK1, KCNK3, PLG, LAMA5, KCNK9, TEK, TPO, CD74, MMP13, ATP1B2, EPHB1, MC2R, MSLN, ADA, ARAF, KCNJ11, KCNA7, FGF2, NDUFC1, HTR4, PSMB4, COL11A2, SLC22A6, CASP3, NDUFS3, CSF2, GRIN3A, COL1A1, IL17RA, GRIN2C, PDE4D, ATR, IL1R1, NTRK1, MET, KIR2DL3, NDUFA7, GABRD, HRH1, HDAC1, SLC12A3, TPH1, KCNC1, RPS6KB1, ICAM3, ELN, ITGA4, OPRL1, COL6A5, HMGCR, KCNA4, FFAR1, VEGFC, AVPR1B, EPHA5, PDE1C, SPP1, CYP26A1, SCN8A, MAP3K1, IL17A, IL2RG, LYN, HTR1A, IMPDH2, CACNG6, RBX1, LAMA4, CACNB4, TGFBR1, KIT, AKT2, PDPK1, PCSK9, HTR3D, PSMD2, TUBA1B, RXFP2, ATP1A3, CACNA1F, CDK8, KCNK10, SCN2A, PLAT, JAK3, LY96, S1PR4, GABBR2, CACNA1G, CACNA1A, SRD5A1, CSNK2A1, CD86, IGF1, CLCN2, CA9, PSMD3, IFNAR2, HSPA8, MUC1, COMT, NFE2L2, FGFR2, PRKCI, HDAC5, IL9, MT-ND6, DRD4, PSMB1, PRKCQ, PGF, PLA2G2A, AR, GRIK2, SNAP25, SYK, FZD8, IL12B, MCL1, NDUFB6, CCR5, OXTR, NDUFS6, PIK3CA, GUCY1A2, GRIK1, CA14, PSMA8, LAMA2, MAOB, GABRP, MYL2, MADCAM1, CDK15, RRM1, EPHA2, TUBB1, PTGFR, NDUFAB1, SCTR, TH, CDK13, TUBA3E, PPAT, TACR3, MAPKAPK5, CA5A, CD274, AOPEP, ITGA2, FGB, TOP2B, BCR, BTK, PDE5A, DPEP1, NDUFA9, TNFRSF8, GUCY1B1, LAMC2, MS4A1, CTSK, BDKRB1, APP, PARP2, PLK1, PRKD1, BHMT2, TOP1, PDE6B, ADRB2, MAP2K1, GSK3A, PIM2, CXCR4, DLL4, NDUFB10, CD3D, KCNH5, GUCY2C, PTHLH, PTGER3, FZD7, FZD2, METAP1, PSMB11, SLC18A2, ITGAM, CACNA2D4, BMP10, IL6R, HTR3C, TYK2, IMPDH1, DKK1, GABRA5, AGTR1, NDUFV2, GSTP1, XPNPEP2, CACNA2D2, DNMT3A, EPHB3, TGFB3, SCNN1A, KCNA2, SSTR1, IL5, TGFB2, MC3R, CHRNA5, CACNB3, RARB, MTNR1A, GABRB1, MAP3K9, RAMP2, MTTP, CACNA1D, PTGDR2, NDUFA10, MAG, HTR6, SIGMAR1, SMO, CA4, PDE6G, FGR, TRHR, KCNC3, ITGA2B, PSMB8, ALOX5, KCNV1, GPNMB, ADRA1B, CACNA1B, GUCY1A1, COL6A6, PAH, SSTR4, NR3C1, NCAM1, GRIA2, COL5A1, GRIN2D, GNRHR, PDE1B, GABRB3, CHRNB4, PTK6, EPHA6, CDK1, RXRG, EPHA10, TNFRSF12A, ITGB5, GRIN2B, EPOR, SLC9A3, COL5A2, PRKCG, KIF11, CXCR2, GLP1R, IFNAR1, ADORA2B, GBA1, CD40, KCNJ2, LAP3, HTR3E, NDUFB11, S1PR5, UTS2R, NDUFB4, CRBN, TUBA3C, CA5B, GABRA1, ERBB4, KCNJ8, NDUFA11, EDNRA, PAK4, CHRM1, NQO1, CYP3A43, LIPF, FAAH, CDK10, PGA5, FOLR1, GSR, CDK14, CDK6, ESR1, KCND2, PIK3CB, PTH1R, SLC12A1, FGA, DPP4, TYMP, KCNS3, MAS1, MAPK3, CACNB2, CSF1R, COL6A3, DRD1, PSMA6, CDK7, ADRB3, PRKCH, VAMP2, HSP90AB1, PSMB7, COL18A1, CHEK2, CXCL10, CHRNB2, LEPR, PSEN2, COL15A1, NDUFS8, EPHB2, HDAC7, TNC, VEGFA, CASP4, CHRNA3, COL4A2, TPH2, MAP3K12, CACNG8, CCN2, MGAM, CLDN18, NDUFA1, HTR3A, CCR9, PTGS1, NR1H4, MC1R, PSMD13, KCNH8, NAE1, PSMB6, KCNG4, GABRG1, GRIN2A, NAMPT, CETP, AXL, SV2A, NDUFB3, RHD, GRIK3, CASP8, EPHA1, CYSLTR1, FDPS, PDE1A, PSMA5, GSK3B, S1PR3, KCNMA1, PSMC6, EEF2, PDE6D, CDK11B, KCNQ5, PSMB5, CYP3A5, GHR, PSMD12, SLC6A1, PDE8A, COL4A1, RYR3, CA7, FCGR1A, BCL2, PSEN1, CACNA2D3, NPC1L1, METAP2, TUBB4A, MAPK1, P4HTM, NDUFB2, FOLH1, PLA2G10, NDUFA3, KCNB2, PDE3A, AURKC, TNFSF13B, CHRNA9, CDK2, KCNA1, C5, PNP, HDAC11, PSMA1, KCNF1, NTSR1, PDE6A, LAMB3, CDK4, NDUFS5, PSMA2, CASP14, ALDH2, KCNH3, AKT3, ANGPT1, MYL7, NTRK2, HSP90AA1, PRKCA, BIRC3, P4HB, PIM1, TNNT3, GRIN3B, MC4R, NPR1, PDGFRB, CACNG1, MUC5AC, CD80, CXCR1, NTRK3, IL11RA, KCNQ2, HBA2, CDK17, COXFA4L2, KCNH7, ABCC8, TTR, P2RY12, LOXL2, LAMC1, TUBB6, GRM2, SLC6A2, NDUFB7, HRH3, CD3G, PDGFRA, FN1, VKORC1, IGF2, CCR2, CD3E, LVRN, KCNB1, ADRA1A, PDE4B, PRKACG, NDUFS2, FKBP1A, TNFSF4, SLC6A9, ANGPT2, CRHR1, ADRM1, FZD1, TRPV4, PRKCD, MAPK14, DDR2, OPRM1, NDUFA8, PRKD3, MT-ND2, PDE3B, TUBA3D, COL4A6, SLC6A4, FGFR4, SLC5A2, EPHA7, MMP1, NDUFS4, KCNV2, GABRA3, CHRNB1, CACNA1H, HCK, GART, GCGR, RTN4, DIO1, MAP3K10, BCL2L1, P2RY2, PTGER2, CACNA2D1, ADORA1, PTGDR, GABRA4, IL22, HTR2B, GRIA1, POLD1, CCR1, CD200, PIK3R1, PDE4A, HDAC6, SLC5A1, ABCC9, RPS6KB2, IL12A, CD14, TYMS, EPHB6, MPL, EPCAM, FLT4, CD2, GRM3, CTLA4, GRIA4, SELL, SCN9A, FCER2, NDUFA5, FDFT1, ITGB1, TUBA1C, NR1H2, CCND1, TLR5, ACVRL1, SELP, KDR, NDUFA12, CACNG4, TUBB4B, FNTA, CNR2, TRPV1, PPIA, ALOX5AP, INSR, IL13RA2, REN, NDUFA6, CA3, GABRE, HPD, NCSTN, GHSR, TNFSF13, HGF, ADRA1D, SERPINC1, KCNG2, CHRM3, ENPEP, ACE, TNFRSF10A, ERAP1, PSMD7, FGFR1, PIM3, SCN1A, SLC22A12, CD6, KCNA10, KCNA5, CALCR, TACR1, PIK3CG, NOD2, TUBB2B, RRM2, RAF1, ANPEP, NPEPPS, CD40LG, MAPK8, CD248, KCNC2, CEACAM5, TRPA1, HSD3B2, TNNC2, ANO1, PIK3R2, NDUFA2, TUBB3, ATP1A2, PTGER1, HDAC8, AOC3, CYP11A1, IL6, CASP6, PSMD1, KCNQ4, UGCG, ITGB7, FGF1, MAP3K11, CD33, ESRRG, EGFL7, HBB, CXCL8, MYH7, IL1A, COL6A2, ADH1B, ENG, TUBB, S1PR2, SCN5A, LAMA1, KCNK18, GABBR1, PSMD6, TSHR, NDUFB1, LTA, PDE6H, DRD5, NGF, KCNN4, POLE, RAMP1, BRAF, ABL1, BLK, CHRNA4, PDE9A, HTR7, HTR3B, GHRHR, CHRNA6, PPARG, KCNS2, MYL4, EGFR, CDK20, ATP1A4, ADRA2C, TYR, CHRNG, THRA, KCNH4, AVPR1A, RNPEPL1, DGAT1, CA1, IFNGR2, NPY5R, TNFRSF10B, AVPR2, CHRND, PSMA7, PDE4C, ODC1, FGG, LAMB4, HPSE, COL24A1, CACNG2
Column: 41598_2019_43829_MOESM3_ESM.xls-drug_targets-Unnamed_2
Caption: Tissue-specific genes constituted a small fraction of all human protein-coding genes (Supplementary Data **1**)  Dataset 1

Genes (691): NDUFB11, TOP1, CLCN2, KCNC2, NDUFA2, GABRA2, CACNA1C, MPL, HCN4, NDUFA9, KCNG1, KCND2, XDH, CACNB2, TUBB3, NDUFAF3, NDUFA5, FDPS, KCND3, KCNK10, MT-ND6, COL4A1, RARB, IL6, ADORA1, MTTP, GSK3B, HDAC8, ATP1A1, LAMC2, RARG, PPIA, ATP4A, COL27A1, KCNV1, SLC5A2, HDAC1, DPEP1, COL5A1, FLT3, CYP3A43, ACE, CACNG6, IGF1R, CACNB1, NDUFAF1, TUBA4A, TPH1, TUBA3C, ATP1A4, CD52, EEF2, GUCY1B1, CA7, COMT, SLC22A8, ADRA2C, SMO, SCN11A, IFNAR2, NOD2, S1PR4, TYK2, CASR, PTGS1, VAMP2, GAA, F2, IL12A, PPAT, TNF, EPHB2, MAPK11, CACNG2, ADH1A, ODC1, KCNF1, CA4, CHRNB4, ANO1, BHMT2, GGCX, IMPA1, TUBA1C, HTR3A, GRIK5, ADRB2, PSMC3, COXFA4, TSHR, KCNA3, MET, CTLA4, SSTR2, GLP1R, GLP2R, LAMB2, GABBR1, ADORA2A, SLC22A6, CSF2RB, FAAH, CD3D, PSMB9, GABRG3, NPC1L1, CACNA2D1, ADRM1, CCR5, GABBR2, THRB, KCNC4, GRIN2B, DRD4, NDUFB4, KCNA5, IL23A, FGA, CCKAR, PARP2, YES1, TRPA1, PTH1R, CACNA2D3, GABRE, NDUFAF4, MGAM, COL6A2, KCNH3, DNMT1, SLC22A11, GHRHR, CA14, PDE4B, COL2A1, MTNR1B, IL17A, PDE6B, PSMD1, FSHR, PSMC4, GABRB2, VEGFA, CA13, PSMB10, EPHA2, EPHB6, KCNK18, ITGA4, GABRB3, PSMC1, KCNJ2, SCN2A, AMY2A, LCK, NDUFB3, HCRTR1, KCNS2, TUBB6, KLKB1, CHRNG, SLC6A3, KCND1, LAMA3, PGF, PDE2A, HTR1B, GRIA1, IFNGR2, CACNG4, GRIN3B, SCN7A, TLR7, AVPR2, RAF1, NPR1, PIK3CD, PSMB11, KCNA10, OPRM1, HDAC5, COL1A2, RXRG, TUBA3D, PDE10A, HPD, PDE6C, TYMP, FXYD2, TPO, KCNC1, TYR, HDAC7, ALOX5, KCNQ4, CYP19A1, NDUFB10, COL11A1, ERBB2, EPHB4, RBX1, TYMS, SCN4A, CACNA2D4, SCN9A, JAK3, HDAC11, CA1, BCL2, ADRA1D, CNR1, GNRHR, RARA, S1PR3, COL6A1, SSTR1, PAH, PSMD2, TUBB4A, RAMP2, GUCY1A2, PDGFRA, COL4A6, GABRG2, MMP1, LAMA1, NDUFB6, MMP13, PDE6D, EPHA4, SCN1A, IFNGR1, IL2RG, HCRTR2, CA6, KCNJ8, CACNA1F, GRIK1, MAP2K1, KCNS1, CSF3R, PDE4D, F10, CHRND, PSMA5, TOP2A, NDUFS8, COL4A5, PDE3B, IL11RA, MAOB, JAK2, SCTR, NDUFB8, UGCG, GABRA4, GHR, PSMD7, P4HB, FYN, CSF1R, GUCY1A1, TEK, COL28A1, PSMA4, SSTR4, NDUFB7, NDUFA3, CHRM3, MC2R, DNMT3A, CACNA1A, GLRA1, IMPDH2, SLAMF7, PTGS2, FGFR3, SIGMAR1, PSMB8, GRIN2D, CA5B, CHRNE, PGR, BHMT, KCNJ11, LHCGR, PDE8B, FGFR4, LIPF, ADH1B, ATP4B, CACNA1B, CHRNA3, PSMA7, EDNRB, PPARA, EPHA10, TXNRD1, KCNG3, SCNN1B, SLC18A2, MS4A1, FGG, ESR1, RXRB, COXFA4L2, CCND1, VDR, TRPV1, KCNC3, PDE3A, MTNR1A, PSMD6, EDNRA, FN1, CRBN, COL18A1, BRAF, CACNA1D, ADH1C, CD86, GABRA1, MT-ND1, RRM2, KCNA1, PGA5, RAMP1, LAMC3, PDE6G, POLE, ADRA1A, SLC22A12, PTGER4, LAMA5, CA5A, PTGIR, PDE1A, KCNQ1, SCN8A, KDR, PLG, PSMB2, ATP1A2, GCGR, PSMA2, HTR1F, CHRM1, KCNH4, HRH2, EPHA5, CPS1, NDUFS4, NDUFB1, HTR2A, GRIK3, NDUFA11, ABCA1, CYSLTR1, SCN10A, HDAC6, COL4A2, LEPR, PDE1B, TRHR, EGFR, ITGB2, ERBB4, GRIK4, IL17RA, PARP3, KCNN4, GRIK2, DDB1, COL3A1, NDUFS6, IL1R1, ATP1B3, SV2A, FGB, IL5, IL12B, PSMC6, SLC12A3, SCNN1G, KCNH5, EPHA3, POLA1, BTK, TUBB1, EPHB1, MT-ND3, FGFR2, PSMD14, GLRB, PSMA6, PTGER3, IFNAR1, LAMB4, DHFR, KCNK2, PSMA1, PCSK9, GRIN3A, LAMC1, LAMB1, CACNB4, MMP7, REN, CD3G, PSMD13, NDUFV1, P2RY12, ITGA2B, CD80, GRIN1, NDUFC1, IL2RB, GABRA5, NDUFS5, CD3E, PDE9A, CHRM2, NDUFAB1, HDAC3, SRD5A3, PDCD1, TPH2, COL6A3, ALK, KCNV2, LAMA2, PSMB6, FLT4, GABRG1, DIO1, ITGAV, CFTR, OPRK1, NDUFB2, ATP1B1, TTR, SCN3A, SCNN1A, RYR1, COL11A2, ATP1B2, TUBA3E, PDE7B, KCNH8, HDAC9, RET, GRIA2, CACNG3, CUL4A, GUCY2C, KCNH1, COL5A3, PSMB7, KCNQ2, PSMB1, TRPM8, SCN5A, CA3, FRK, POLD1, TUBB4B, CA9, HTR1D, JAK1, IMPDH1, RYR3, PSMA8, PSMB5, PSMD11, DDC, FLT1, BCR, S1PR2, KCNH2, PDE8A, RXRA, GABRB1, KCNB2, ITGB3, THRA, IL2RA, FGFR1, TUBB2B, TUBA1A, PDE6A, LYN, HTR2C, GRIA4, DRD2, PDE4A, AVPR1B, CACNG7, COL4A4, GART, TUBB2A, ABAT, NDUFV2, GSK3A, ADA, SRMS, PDE5A, CDK4, LAMB3, HCK, NDUFB9, NR1H4, NDUFA7, SRD5A1, S1PR1, INSR, CYP11A1, ACHE, IL6R, PDE4C, CACNA1G, SLC29A1, EPHA8, CA12, KCNH7, GRIA3, ADORA2B, F2R, C5, AR, PDGFRB, TOP1MT, PSMB4, SRC, TUBB, VKORC1, NDUFS2, KCNA4, NDUFB5, KEAP1, SLC6A4, PTGER1, TNFRSF8, ITGB1, PDE7A, PSMD3, COL24A1, CACNA1I, KIT, ITGB7, ABCC8, HDAC2, GABRA3, EPHA6, NR3C2, MMP8, KCNA2, GPD2, KCNS3, MME, TNFSF11, OXTR, PSMC5, NDUFA1, ALDH5A1, GRIN2C, AVPR1A, RAMP3, KCNH6, CD2, EPHB3, CD19, EPHA1, IL1B, CYP17A1, COL6A5, CD38, FKBP1A, PDE1C, DDR2, ERBB3, KCNB1, CACNB3, NDUFAF2, CA2, DHODH, NDUFA12, CACNA2D2, HTR4, DRD1, ABL1, CACNG1, CACNA1E, TOP2B, MAP2K2, ADRA2A, PLAT, PARP1, KCNK9, NDUFV3, ABCC9, TNFSF13B, FGR, CACNG5, NR3C1, CHRNA1, HRH1, SSTR5, HRH3, PDE6H, DPP4, KCNG2, CACNA1S, MT-ND2, MT-ND5, CXCR4, PSMA3, CD274, SERPINC1, CYP3A4, ATP1A3, COL1A1, PSMD4, HSD3B2, ITGAL, PPARG, SLC12A1, HTR2B, PTGFR, PSMD8, TUBA1B, ITK, S1PR5, CYP3A7, CYP3A5, KCNQ5, COL5A2, COL15A1, NDUFS1, NDUFS7, NDUFA8, COL6A6, GSR, NDUFA10, BLK, RRM1, CHRNA4, KCNK3, CHRNB2, KCNA7, HMGCR, SLC6A2, LAMA4, ESR2, MAOA, ALDH2, ADRB3, GRIN2A, TACR1, PNLIP, RRM2B, CDK6, KCNG4, CYP11B1, GABRD, ADRA1B, PTGER2, PSMD12, NDUFA6, HDAC4, DRD3, HTR1A, NDUFS3, IL4R, CACNA1H, AGTR1, GABRP, SLC6A1, SNAP25, TH, EPOR, PTK6, CALCR, EPHA7, CACNG8, CHRNB1, ADRB1, DRD5, PSMC2, BCHE, KCNQ3, COL4A3
Column: 41598_2019_43829_MOESM3_ESM.xls-yearOfFirstApproval-Year_of_approval_for_the_first_drugs_modulating_targets_of_marketed_drugs; 41598_2019_43829_MOESM3_ESM.xls-n_drugs_per_re-used_target-Unnamed_2
Caption: Tissue-specific genes constituted a small fraction of all human protein-coding genes (Supplementary Data **1**)  Dataset 1

Genes (686): GPD2, FAAH, VAMP2, CA5B, GABRB1, TOP1, CSF1R, GUCY1A1, ITGA2B, PSMD13, IL17A, NDUFAF3, PTGIR, KCNV1, CACNG2, KCNK18, ADA, JAK1, IL6R, GRIK5, MC2R, PTH1R, ADORA2A, DRD4, HRH1, IL2RB, EPHA8, KCNN4, PARP1, COL15A1, TTR, KCNA5, FN1, DDC, KCNS3, GABRA2, PSMB8, AGTR1, PSMD7, TEK, CACNA1D, CD80, PDE6C, LAMA3, CHRNA3, BHMT2, PSMB7, KCNG3, GGCX, SSTR1, KCNQ5, IFNAR1, LCK, KCNS1, PDE7B, DIO1, SSTR2, HCRTR2, LAMB4, SV2A, PTGFR, TPH2, CPS1, ITGAL, POLA1, PSMC4, AVPR2, CLCN2, NDUFB8, EPHA1, COL1A1, GRIK4, TOP2B, TOP2A, SERPINC1, TUBA1C, COL5A1, IFNGR1, PSMC1, PSMD1, PTGER4, PARP3, ADRA2A, KCND1, KCNC1, NDUFA8, PDE7A, CACNA1H, PDE1B, CACNG5, CA12, KLKB1, HSD3B2, COL6A1, GABRB2, TUBB3, PSMA1, PDE10A, GRIN2D, CD3D, CA5A, LYN, SCTR, GHRHR, COL4A3, PSMB5, TOP1MT, PARP2, ACE, COL4A1, NDUFB3, GABBR1, ATP1B3, NPC1L1, ADORA2B, HCRTR1, PSMA4, THRB, KIT, GRIA3, PSMD6, COL11A2, SNAP25, CACNB4, P4HB, LAMB3, KCNK9, PSMD14, FGA, SCN2A, PSMD3, GAA, IL2RG, CDK4, ADH1B, HTR1B, GABRB3, ATP1A1, EEF2, COL2A1, EPHB3, ADRB2, DHFR, BLK, KCNQ4, COL24A1, TRHR, PSMA7, SCN4A, DNMT1, CYP3A5, KCNH6, HDAC1, GABRD, HTR4, KCNC2, TUBB1, BHMT, BCHE, HCK, F2, MMP7, CNR1, TNF, AR, IL23A, PSMA2, TUBB, MTNR1B, NDUFV2, KCNA2, KCNH4, CD86, ADRA1B, NDUFS3, ERBB3, SCN1A, COXFA4, KCNH1, PTGS1, CA14, MGAM, TUBB2A, TH, IL17RA, S1PR5, THRA, FLT3, ODC1, ABCC9, CCKAR, KCNC4, CYP3A4, DHODH, PDE6H, HDAC5, HMGCR, GABRA1, ADRA1A, EPOR, LAMA5, PDE2A, TYR, CCND1, MMP1, GRIK2, PDE9A, CYP19A1, GLRA1, GRIK3, MPL, GUCY1A2, EPHB1, GUCY2C, COL18A1, S1PR3, DDB1, PGA5, COL4A6, BCR, SLC22A8, NDUFS7, LIPF, EPHA4, ADORA1, AVPR1B, PDE4A, PPARA, MTTP, CHRM1, HTR2C, CHRNB4, CACNG4, KCNA7, KCNA1, NDUFB9, HRH3, HCN4, CHRNB2, HDAC3, GRIN2A, CACNA2D4, TUBA3C, ALK, EDNRA, KCNG2, NDUFA1, ITGB3, CD52, SLC22A12, HDAC9, NDUFB1, GCGR, HTR1A, ATP4A, CACNA1C, PDE1C, PSMB1, CHRM2, GSK3A, GABRG2, S1PR2, NDUFA12, RYR3, COL4A4, KCNG4, GLP2R, ATP1B2, EPHB4, DRD2, CHRNE, GLP1R, SCN5A, POLD1, FGG, PSMD8, COL4A5, KEAP1, SIGMAR1, EPHA7, PSMB6, EPHA6, FSHR, CACNG8, PDE8B, IMPDH1, NDUFA6, GABRA5, LAMA4, GRIN3B, SLAMF7, RBX1, PDE4D, KDR, CACNA1E, SCN11A, SLC18A2, KCNH7, SLC6A4, CD3E, DDR2, GHR, PSMB10, FGR, TUBA3D, IL12A, PTGER2, EPHB2, PSMD12, HTR2A, PSMC6, KCNQ3, ADRA2C, SLC22A11, COL6A5, CHRNG, CHRNA1, TPH1, NDUFA3, LHCGR, PSMD4, IL1R1, ESR1, NR1H4, SLC29A1, PSMC3, HTR2B, EPHA2, CTLA4, IL5, ITGB2, CA2, COL6A2, SRMS, RAMP3, SCN8A, VEGFA, KCNK10, CASR, COL28A1, EGFR, SLC12A3, CACNA1A, KCNH5, LAMB2, COL1A2, S1PR4, PPIA, SCNN1A, RRM1, MET, ITGB7, NDUFC1, TUBB4B, RET, CA6, ATP1B1, KCND3, TYMP, LAMB1, ATP1A2, MMP8, RYR1, SRD5A1, HDAC4, GABRA4, PDE4C, SLC6A2, LAMC1, C5, CHRNB1, IL6, IFNAR2, CD2, CYP17A1, CD3G, PLG, GRIK1, SMO, PSMA5, OPRK1, TACR1, TUBB4A, PSMB11, CYP3A7, PDCD1, FGFR1, GSK3B, PTGER3, ACHE, INSR, HPD, DPEP1, PDE3B, CDK6, MME, OXTR, KCNA4, TNFSF13B, PCSK9, IMPA1, EPHA5, PDE8A, TLR7, TPO, ANO1, FYN, ADRM1, CACNG7, FLT4, PSMB2, NR3C1, POLE, ALDH2, CACNA1S, PPARG, KCNB1, HDAC11, KCNF1, KCNK3, NDUFS1, ITGB1, PSMA6, FKBP1A, CUL4A, TUBB2B, CA1, NDUFV1, NDUFS6, FXYD2, MAP2K1, NOD2, PAH, P2RY12, HRH2, RAMP1, KCNH8, ADRB1, PGF, CYP11A1, CA13, CACNG6, YES1, TNFRSF8, MAPK11, KCNG1, CYP3A43, HDAC8, SLC5A2, DNMT3A, GABRG3, PSMD11, KCNH3, KCNV2, CHRNA4, NPR1, TYMS, IL4R, PDGFRB, NDUFA7, PSMB4, KCNJ2, FGB, ALDH5A1, DRD5, CACNA1I, MTNR1A, IL1B, SRC, CD38, ABCC8, NDUFAB1, FGFR2, CHRM3, SLC6A1, CYSLTR1, FGFR3, CSF2RB, MMP13, PDE6A, COL4A2, F2R, KCNQ1, NDUFAF1, NDUFAF4, SLC6A3, COL5A3, ABCA1, ERBB2, NDUFB6, AVPR1A, CA3, NDUFA10, CD274, CA4, PPAT, PSMD2, RARA, NDUFS5, KCNA10, PDE3A, PSMB9, NDUFB11, GART, TUBA3E, CXCR4, CCR5, IL2RA, TUBA1A, EDNRB, ITGAV, IFNGR2, HDAC7, SCNN1B, NR3C2, LAMC2, FLT1, GUCY1B1, GRIN1, PSMC5, DRD1, PNLIP, VKORC1, RXRB, TNFSF11, ADRB3, DPP4, KCNC3, NDUFA11, SCN3A, GRIN2C, NDUFB5, TUBB6, NDUFS2, TRPA1, COL5A2, COL3A1, CD19, CACNA1B, NDUFA9, RARB, TUBA1B, RARG, TRPM8, RRM2B, ABAT, ADRA1D, LAMA1, ITGA4, GLRB, IL11RA, PDE6G, COL27A1, GRIA2, SSTR4, CYP11B1, ITK, FRK, PDGFRA, KCNJ11, PTK6, CALCR, KCNB2, NDUFAF2, COXFA4L2, SLC22A6, LAMA2, EPHA10, HTR3A, GRIA4, PDE1A, PDE5A, GABRA3, CACNA2D2, SLC12A1, HDAC6, KCNK2, NDUFB4, NDUFV3, LAMC3, JAK2, SRD5A3, EPHA3, KCNA3, HTR1F, COMT, BCL2, SSTR5, REN, NDUFA2, GSR, LEPR, GRIN3A, CACNA2D1, CACNA2D3, GRIA1, VDR, CFTR, CA9, JAK3, TXNRD1, AMY2A, RXRA, KCNJ8, RRM2, COL11A1, GABBR2, S1PR1, COL6A3, CRBN, TUBA4A, GABRG1, PTGS2, TSHR, IMPDH2, F10, CACNG1, RAF1, CACNA1F, ALOX5, TRPV1, CACNB1, UGCG, PGR, NDUFB2, CACNG3, SCN9A, PLAT, IL12B, PSMA3, KCND2, KCNH2, ADH1A, ADH1C, SCNN1G, CA7, SCN10A, PIK3CD, FGFR4, MS4A1, PDE4B, PDE6B, SCN7A, BRAF, NDUFA5, OPRM1, CACNB2, NDUFS8, RXRG, COL6A6, ESR2, GABRE, HTR1D, EPHB6, KCNQ2, MAOB, PTGER1, TYK2, FDPS, PDE6D, CSF3R, MAOA, ATP4B, IGF1R, CHRND, MAP2K2, HDAC2, XDH, KCNS2, NDUFS4, DRD3, ABL1, PSMC2, GNRHR, GABRP, NDUFB10, BTK, CACNA1G, NDUFB7, ATP1A3, CACNB3, ERBB4, ATP1A4, PSMA8, GRIN2B, RAMP2
Column: 41598_2019_43829_MOESM3_ESM.xls-n_drugs_per_re-used_target-Unnamed_1
Caption: Tissue-specific genes constituted a small fraction of all human protein-coding genes (Supplementary Data **1**)  Dataset 1

Paper: PMC6510781 (part 2 of 2)
